Gene lists read by software from the paper's tables and supplementary files (Rummagene). Names were converted to human gene symbols, whatever the organism studied; row order is not kept.

Genes (31): ZDHHC1 LDLRAP1 BCL11A TUBB2B PSMD12 ABCG1 MTOR KIF5B FZD3 KIF5C BACE1 ATG101 PSEN1 KIF5A NEFH IRS1 NEFM ITPR1 CALM2 PSEN2 GRIN2B PIK3R4 CAPN2 AXIN1 RTN4 APOE CLU TUBA1A WNT16 ATP2A3 VPS35
Column: jad-99-jad221241.nxml-Table_1-Gene

Genes (25): LDLRAP1 NEFM WNT16 PSEN2 PSEN1 VPS35 CAPN2 AXIN1 PSMD12 APOE KIF5C IRS1 TUBA1A MTOR NEFH GRIN2B ZDHHC1 BACE1 KIF5B CLU CALM2 BCL11A KIF5A ATP2A3 ABCG1
Column: jad-99-jad221241.nxml-Table_2-Unnamed_0

Paper: PMC11091573
